Source: Rummagene, which extracts columns of genes from supplementary tables. Genes are given as human symbols even where the study used another organism, and not in the table's order.

Genes (8): AIFM2 AKR1C3 CD44 GCLM GPX4 GSS HMGCR SLC7A11
Column: 41375_2024_2442_MOESM1_ESM.pdf-3-Symbol

Genes (818): ABCA1 ABCA2 ACBD3 ACP2 ACTL10 ADAM21 ADAMTSL4 ADCY10 ADGRB2 ADM ADPRHL1 ADRB2 AFF4 AHDC1 AIMP2 AKAP17A AKAP3 AKAP5 AKIRIN2 ALDH1B1 ALG1 ALOX12 AMN ANGPTL4 ANKEF1 ANKRD20A1 ANKRD33B ANKRD37 ANKRD40 ANKZF1 AOAH AP3S1 AP5S1 APCDD1 APOE ARC ARHGAP12 ARHGEF17 ARHGEF37 ARHGEF7 ARL5B ARPC3 ARPC4 ARRDC3 ART3 ASB13 ASB2 ASTL ATP8B1 ATPSCKMT ATRIP B3GALT6 B3GALT9 B3GLCT B4GALNT4 BAG3 BAIAP2 BAIAP3 BAMBI BANP BBS12 BCDIN3D BCL6 BDH1 BHLHE41 BIRC7 BSN C10orf105 C1QTNF12 C6orf132 CA3 CA9 CACNA2D4 CALCB CALY CAMK4 CAPN5 CASKIN1 CAV3 CCDC102A CCDC122 CCDC194 CCDC62 CCDC71 CCDC81 CCER2 CCL1 CCL17 CCL22 CCNG2 CCNL1 CCNP CCR4 CCSAP CD180 CD7 CD70 CD86 CD99 CDH15 CDKN1C CDKN2B CDKN2D CENPB CENPC CEP41 CFAP161 CFAP96 CHAD CHIA CHRNA10 CHST14 CIART CISH CITED2 CITED4 CLEC19A CLEC4M CLK1 CLK3 CLMN CNDP1 CNGA1 CNNM2 CNR2 CNTFR COA7 COL20A1 COMP COX6B2 COXFA4L2 CPA4 CPLANE2 CPS1 CPT2 CRABP2 CREB5 CREBRF CRIP2 CRISPLD2 CSRP2 CTDSP1 CTPS1 CTRL CTSO CXADR CXCR3 CYP11A1 CYP2R1 CYSLTR1 DCLRE1A DDIT3 DDIT4 DDX28 DDX3Y DDX52 DEDD2 DENND2C DEPP1 DHDH DHFR2 DHH DIP2C DLL4 DLX2 DMBX1 DMC1 DNAH7 DNAJB1 DNAJB13 DNAJB9 DNAJC28 DOCK4 DOLK DRD4 DUOX2 DUOXA2 DUSP1 DUSP8 DUSP9 DYRK3 EEF1A2 EEF1AKMT1 EEF2KMT EFNA1 EFNA3 EFNB2 EHF EHHADH EMILIN2 EMP1 ENAH ENO2 ENPP1 ENTPD2 ENTREP2 EPAS1 EPHB1 EPHB4 ERCC4 ESAM ESCO2 ESR1 ETV5 EVI2A EXO5 F8A1 FADD FADS2 FAIM FAM111B FAM194C FAM209A FAM209B FAM229A FAM234B FBLN2 FBXO31 FBXO4 FBXO43 FEM1A FEM1C FGD6 FGF2 FGF22 FGFR1 FGFR3 FHL1 FJX1 FKBP14 FKRP FKTN FRAT1 FRMD4A FTL FUT3 FXYD7 GABARAPL1 GABRB2 GADD45B GADD45G GAL3ST1 GALNT6 GALNT7 GAN GARIN1A GBP6 GDPD5 GEM GEMIN4 GEN1 GFRA2 GGACT GINS3 GJA4 GJB2 GNRH1 GOLGA8O GOLT1B GPM6A GPR132 GPR153 GPR160 GRHL1 GRIN3B GSDMB GSTM5 GUK1 GYPE H1-0 H1-10 H1-2 H2AC18 H2AC19 H2AC6 H2BC11 H2BC18 H2BC21 H2BC4 H2BC5 H3C10 H3C12 H4C11 H4C12 H4C14 H4C15 HAMP HAP1 HARBI1 HBP1 HCFC1R1 HECA HES4 HES7 HEY1 HFE HGH1 HMMR HPS6 HSF4 HSPA1A HSPA4L HSPE1-MOB4 HTR3A HYLS1 ICA1L ICAM4 ICAM5 ICMT ICOS ID1 ID3 IDNK IER5L IFT70A IHO1 IKZF5 IL13RA1 IL1A IL40 IL4I1 INAVA INPP5A INSIG2 INSM1 INTS5 IPCEF1 IPMK IQUB IRF8 IRGQ ISM2 ITGB5 JAG1 JAG2 JMJD6 JMY JPH4 KANTR KAT14 KAZN KCND1 KCTD18 KDM3A KDM4D KDM5B KEAP1 KIAA0040 KIAA1549L KIF24 KIFBP KLF10 KLHDC7B KLHL15 KLHL24 KLHL28 KLHL33 KLK1 KLK4 KLRD1 KMO KMT2C KPNA5 KRCC1 LAG3 LAMB1 LCMT2 LGALS4 LGI4 LHFPL6 LILRA4 LILRB1 LIMA1 LINGO1 LIPT2 LMBR1L LPAR5 LPIN1 LPP LRIG2 LRP4 LRRC17 LRRC66 LRRC7 LTBR LYPD3 LYPD6B MAFA MAFF MANEAL MAP10 MAP7D2 MAPK15 MAPT MARVELD2 MBLAC2 MBNL2 MCC MED18 MERTK MICU3 MINAR1 MINDY2 MKKS MLLT3 MLYCD MMP11 MNMIP1 MOCS3 MOGAT2 MPEG1 MPZ MR1 MRM1 MSRB2 MST1R MT1E MT1F MT1G MT1H MT2A MTG1 MTMR11 MXD1 MXI1 MYADM MYO1F N4BP2L1 NAA25 NAPSA NARF NCF2 NDRG1 NEK8 NEUROG3 NFAM1 NGFR NIBAN1 NLRC3 NLRC4 NLRP11 NLRP2 NLRP4 NLRX1 NMB NMNAT1 NNAT NOL4L NOVA2 NPAS2 NPDC1 NPPC NR1D1 NR1D2 NR1I2 NR4A3 NRG2 NRIP3 NT5DC4 NUDT6 NUDT7 NUFIP2 NUTM2A NUTM2B NUTM2D NUTM2E NXPH4 OGA OGFR OIP5 OLFML2A OSBPL2 OSMR OVOL1 OXER1 OXR1 OXTR P2RX6 P2RY14 PAFAH2 PAGE2 PAGE2B PARS2 PCK2 PCP2 PCP4L1 PCYOX1L PDE2A PDGFA PDZD4 PELI1 PER1 PEX11G PFAS PGBD2 PHETA2 PHGDH PHKG1 PHLDA1 PHLPP1 PIK3IP1 PLAC9 PLAG1 PLAUR PLEKHA8 PLEKHG4 PLEKHH3 PLGLB1 PLK2 PNCK PNMA1 PNMA5 POFUT2 POGLUT3 POLR1A POLR3B POLR3H PPEF2 PPM1J PPP1R10 PPP1R15A PPP1R3C PRDM1 PRKN PRMT6 PROC PROKR1 PRR22 PRR36 PRR5L PRRT3 PRTFDC1 PSD2 PSKH1 PTGDR2 PTGIR PTP4A2 PTPRG PTPRU PUDP PXDNL PYCR3 PYDC1 PYGL PYM1 PYY RAB11FIP5 RAB12 RAB19 RAB3A RAB6D RAET1L RAG1 RAPGEF3 RASD1 RASD2 RASGEF1A RASGEF1B RBFOX3 RBM11 RBM14-RBM4 RBM15B RC3H1 RCN3 RCSD1 RDH14 RELT REM2 RESF1 RGS11 RHBDL3 RHEBL1 RHEX RHOB RIBC2 RICTOR RIMBP3 RIOK3 RIOX1 RIPK3 RLIM RNASE6 RNF149 RNF170 RNF183 RNF32 RORA RPH3AL RPS10-NUDT3 RRAGD RRS1 RSPH4A RSRC2 RTKN RTL6 RTP4 RUNDC3B RWDD2B S100A14 SACK1H SAFB2 SAMD8 SAMD9 SAP30 SAXO4 SCIMP SCN4A SCX SDAD1 SDCBP2 SDR42E1 SENP8 SERINC4 SERPINE1 SERPINE2 SERTAD1 SESN1 SETD1B SETMAR SHROOM2 SIX4 SLA SLAMF6 SLC15A2 SLC16A10 SLC16A13 SLC16A6 SLC17A7 SLC22A4 SLC25A24 SLC25A27 SLC27A3 SLC2A14 SLC2A3 SLC2A6 SLC30A1 SLC38A7 SLC6A8 SLC8A3 SLCO4A1 SMAD3 SMARCE1 SMC1B SMKR1 SMPD3 SNAI1 SNAI3 SNX31 SPDEF SPDL1 SPOPL SPRED3 SPRY1 SPRY2 SRD5A3 SRR SRRM3 STAC2 STEAP3 STOML1 STRC STX1A STX6 SVIP TADA2A TAF6L TAMALIN TANC2 TAS1R2 TBC1D10A TBX19 TEC TENT5A TEX29 TFCP2 TFPI2 TGFB2 THBS4 THEM4 TIGD2 TIGD6 TINCR TIPARP TLCD1 TLL2 TLNRD1 TLR1 TLR7 TMEM121 TMEM145 TMEM177 TMEM191C TMEM200A TMEM217 TMEM269 TMEM273 TMEM59L TMPRSS6 TMTC2 TNFAIP2 TNFRSF10D TNFRSF11A TNFRSF12A TNFRSF1A TNFRSF8 TNFSF11 TNFSF4 TNFSF9 TNK1 TNRC6B TOR1A TP53INP1 TPD52 TPM2 TRAPPC5 TRIM36 TRMT10C TRMU TRPS1 TSPYL5 TTC21A TTPAL TTYH2 TUBB2A TUBB2B TUBGCP5 TWNK TXNIP UBE2B UBXN10 UCP3 UFD1 UGCG UGT2B17 ULBP2 UNC13B USP27X USP51 UTP20 UTS2 VASH2 VCPKMT VEGFA VPS52 VSTM2L VWA5B2 WDR31 WDR45B WDR49 WDR81 WFDC2 WHAMM WHRN WNT11 XRCC2 YPEL2 ZBED3 ZBTB10 ZBTB14 ZBTB25 ZBTB34 ZBTB38 ZBTB43 ZBTB5 ZBTB8A ZC3H4 ZDHHC11B ZDHHC19 ZFAND2A ZFP2 ZFP3 ZFP69 ZKSCAN2 ZKSCAN7 ZNF181 ZNF239 ZNF268 ZNF274 ZNF287 ZNF302 ZNF319 ZNF324B ZNF362 ZNF382 ZNF391 ZNF398 ZNF41 ZNF480 ZNF483 ZNF501 ZNF543 ZNF572 ZNF594 ZNF613 ZNF623 ZNF629 ZNF641 ZNF658 ZNF66 ZNF688 ZNF69 ZNF691 ZNF730 ZNF75A ZNF763 ZNF778 ZNF786 ZNF792 ZNF837 ZNF843 ZNF860 ZNF879 ZSCAN20 ZSCAN29 ZSCAN32 ZSCAN5A ZSWIM6 ZUP1
Column: 41375_2024_2442_MOESM2_ESM.xlsx-Tab2-Unnamed_0

Genes (105): ADCY9 AEBP1 AHNAK APOL6 ARHGAP31 ARL4D ASPH BAG3 BEX5 CACNB2 CCDC68 CD226 CHRNA6 CHST15 CYSLTR1 DDIT3 DDX60 DDX60L DENND3 DMKN DNAJB1 DOK4 DUSP15 DUSP8 EBF1 EHF EPHX2 EVA1C FGF22 FKBP10 FSCN1 FZD6 GAS7 GBP4 GBP5 GPHN GRAMD4 GRB7 GYPC H1-10 H2BC11 HBS1L HCK HLA-A HLA-DQA2 HLA-DRB5 HSPB1 ICAM5 IFI44 IL32 ITGA5 ITGB5 JADE3 KLK2 LILRB3 LRRCC1 LRRK2 MAP2 MAP7 MBOAT1 MPEG1 MYB MYL9 MYLIP NAB1 NCF2 NEXMIF NEXN NFATC4 NMRK1 NR2F6 PAG1 PARP15 PCED1B PDGFD PNMA8A PPP1R15A PRMT2IP PXDC1 RAB34 RABL2A RADX RASGRF1 RHBDL1 SAMD9L SCD5 SCIMP SCML1 SDK2 SLAMF1 SLAMF6 SLC2A13 SLFN12L SPATC1L SPATS2L SYK TERT TNFRSF25 TRAF3IP3 WNT3 YOD1 ZBED2 ZFAT ZMIZ1 ZNF208
Column: 41375_2024_2442_MOESM3_ESM.xlsx-Tab2-Unnamed_0

Paper: PMC11717695
